Paper: PMC6529984
Gene lists read by software from the paper's tables and supplementary files (Rummagene). Names were converted to human gene symbols, whatever the organism studied; row order is not kept.

Column: ACN3-6-990-s001.docx-0-Gene_chromosome
Caption: association with poor outcome.26 We summarize the most common SHH‐MB‐specific genetic alterations in Table **S1**  Table S1. Frequent genetic alterations in SHH‐activated medulloblastomas according to 12, 22, 37, 38, 46, 48, 53, 54. % patient values refer to within subgroup percentages  Click here for additional data file
Genes (48): PPM1D, PDLIM3, BCHE, PRKAR1A, SMARCA4, PTCH2, CREBBP, IAPP, HHIP, DDX3X, GLI2, GLI1, BCOR, EYA1, PIK3CA, PTCH1, IDH1, PIK3C2G, KMT2D, MDM4, FBXW7, ITIH2, GSE1, ACVR2B, LMO4, RAB33A, TP53, PDGFRA, SMO, PIK3C2B, IRS2, MYCN, LDB1, TCF4, SUFU, TERT, KMT2C, GABRG1, MICAL1, IGF1R, SFRP1, CCND2, KIT, YAP1, ATOH1, PTEN, CDK6, SPHK1
